Paper: PMC11725396
Source: Rummagene, which extracts columns of genes from supplementary tables. Genes are given as human symbols even where the study used another organism, and not in the table's order.

Column: bbae716.nxml-Table_5-Ligand
Genes (10): COL4A4, NTN1, TNC, COL4A2, COL1A2, FBN1, ADAM10, NLGN2, FN1, CP

Column: bbae716.nxml-Table_5-Receptor
Genes (8): ADGRB2, CD47, ITGA1, ITGB8, TNFRSF10A, ABCA1, LRP2, ITGB1
